Paper: PMC3602027
Gene lists read by software from the paper's tables and supplementary files (Rummagene). Names were converted to human gene symbols, whatever the organism studied; row order is not kept.

Column: 1471-2164-14-139.nxml--Gene_name
Caption: together with control samples (Additional file 5: Figure S4B). Consistent with this finding, although **2**  Putative targets of miR-30a after whole genome expression (WGE) analysis of miR-30a overexpressionACP2ARID5BARVCFATG12AVENBNIP3LC14orf129C1orf19C2orf30C3orf57CHMP2BDCUN1D3DPY19L1DPYSL2EDG3ELMOD2FAM18BFOXD1GNAI2GNG10GNPDA1KDELC2KIAA0241NECAP1PDSS1PGM1PIK3R2PPP1R2REEP3REXO4RPA2SEC23ATFDP1TM4SF1TRIB3VKORC1L1
Genes (36): ATG12, PDSS1, ELMOD2, PGM1, PIK3R2, S1PR3, RPA2, TSEN15, DPYSL2, VKORC1L1, ARID5B, DCUN1D3, BNIP3L, PPP1R2, GSKIP, GNPDA1, TFDP1, SPTSSB, REXO4, FOXD1, TVP23B, NECAP1, GNG10, AVL9, TRIB3, POGLUT3, GNAI2, CHMP2B, REEP3, DPY19L1, ACP2, SEC23A, ARVCF, TM4SF1, ERLEC1, AVEN
